Paper: PMC3679193
Source: Rummagene, which extracts columns of genes from supplementary tables. Genes are given as human symbols even where the study used another organism, and not in the table's order.

Column: v1.xml-Table_2-Gene_Transcript
Genes (7): CD44, SELE, CXCL10, SELP, ICAM1, CCL20, GAPDH

Column: v1.xml-Table_3-A_Gene_transcripts_that_were_up-regulated_in_hypoxic_retinal_endothelial_cells
Genes (21): GAA, GABARAPL1, HGS, ATG9A, TNF, TGM2, CXCR4, TGFB1, RB1, DRAM1, TNFSF10, BNIP3, RAB24, ATG16L2, ULK2, EIF2AK3, CTSS, IGF1, EVA1A, ARSA, APP
